Paper: PMC6770569
Source: Rummagene, which extracts columns of genes from supplementary tables. Genes are given as human symbols even where the study used another organism, and not in the table's order.

Column: ijms-20-04489.nxml--Gene_Name
Caption: which are located within the MHC cluster on GGA16 in the current genome assembly (**Table 1**)  Summary of mapping positionsTRIM 7.2BRD2TAP2C4ATNFCSNK2BABHD16A
Genes (6): TAP2 ABHD16A TNF C4A CSNK2B BRD2
